Paper: PMC9523357
Gene lists read by software from the paper's tables and supplementary files (Rummagene). Names were converted to human gene symbols, whatever the organism studied; row order is not kept.

Column: fphys-13-925416.nxml--Epigenetic
Caption: T cells of patients with lupus (Moulton and Tsokos, 2015; Tsou et al., 2018) (**Table 4**)  miRNA expression or alteration in epigenetics on LNRCAN1Histone acetyltransferase p300HDAC6EZH2H3K4me3T Cell DNA MethylationBDH2DNMT1DNA hypomethylation
Genes (5): EZH2, DNMT1, BDH2, HDAC6, RCAN1
